Source: Rummagene, which extracts columns of genes from supplementary tables. Genes are given as human symbols even where the study used another organism, and not in the table's order.

Genes (770): ABL1, ACAD9, ACVR1B, ACVR1C, ACVR2A, AFDN, AGK, AKT1, AKT2, AKT3, ALK, ALKBH2, ALKBH3, AMER1, AMH, AMMECR1L, ANGPT1, APC, APH1B, AR, ARID1A, ARID1B, ARID2, ARMH3, ARNT2, ASXL1, ATM, ATR, ATRX, AXIN1, AXIN2, B2M, BAD, BAIAP3, BAMBI, BAP1, BAX, BCL2, BCL2A1, BCL2L1, BCOR, BDNF, BID, BIRC3, BIRC7, BMP2, BMP4, BMP5, BMP6, BMP7, BMP8A, BMPR1B, BNIP3, BRAF, BRCA1, BRCA2, BRIP1, CACNA1C, CACNA1D, CACNA1E, CACNA1G, CACNA1H, CACNA2D1, CACNA2D2, CACNA2D3, CACNA2D4, CACNB2, CACNB3, CACNB4, CACNG1, CACNG4, CACNG6, CALML3, CALML5, CALML6, CAMK2B, CAPN2, CARD11, CASP10, CASP12, CASP3, CASP7, CASP8, CASP9, CBL, CBLC, CC2D1B, CCNA1, CCNA2, CCNB1, CCNB3, CCND1, CCND2, CCND3, CCNE1, CCNE2, CCNO, CCR7, CD14, CD19, CD40, CDC14A, CDC14B, CDC25A, CDC25B, CDC25C, CDC6, CDC7, CDH1, CDK2, CDK4, CDK6, CDKN1A, CDKN1B, CDKN1C, CDKN2A, CDKN2B, CDKN2C, CDKN2D, CEBPA, CEBPE, CHAD, CHEK1, CHEK2, CHUK, CIC, CLCF1, CNOT10, CNOT4, CNTFR, COG7, COL11A1, COL11A2, COL1A1, COL1A2, COL24A1, COL27A1, COL2A1, COL3A1, COL4A3, COL4A4, COL4A5, COL4A6, COL5A1, COL5A2, COL6A6, COMP, CREB3L1, CREB3L3, CREB3L4, CREB5, CREBBP, CRLF2, CSF1R, CSF2, CSF3, CSF3R, CTNNB1, CUL1, CXCL8, CXXC4, CYLD, DAXX, DDB2, DDIT3, DDIT4, DDX50, DHX16, DKK1, DKK2, DKK4, DLL1, DLL3, DLL4, DNAJC14, DNMT1, DNMT3A, DTX1, DTX3, DTX4, DUSP10, DUSP2, DUSP4, DUSP5, DUSP6, DUSP8, E2F1, E2F5, EDC3, EFNA1, EFNA2, EFNA3, EFNA5, EGF, EGFR, EIF2B4, EIF4EBP1, ENDOG, EP300, EPHA2, EPO, EPOR, ERBB2, ERCC2, ERCC3, ERCC6, ETS2, ETV1, ETV4, ETV7, EYA1, EZH2, FAAP24, FANCA, FANCB, FANCC, FANCE, FANCF, FANCG, FANCL, FAS, FASLG, FBXW7, FCF1, FEN1, FGF1, FGF10, FGF11, FGF12, FGF13, FGF14, FGF16, FGF17, FGF18, FGF19, FGF2, FGF20, FGF21, FGF22, FGF23, FGF3, FGF4, FGF5, FGF6, FGF7, FGF8, FGF9, FGFR1, FGFR2, FGFR3, FGFR4, FLNA, FLNC, FLT1, FLT3, FN1, FOS, FOSL1, FOXL2, FOXO4, FST, FUBP1, FUT8, FZD10, FZD2, FZD3, FZD7, FZD8, FZD9, GADD45A, GADD45B, GADD45G, GAS1, GATA1, GATA2, GATA3, GDF6, GHR, GLI1, GLI3, GNA11, GNAQ, GNAS, GNG12, GNG4, GNG7, GNGT1, GPATCH3, GPC4, GRB2, GRIA3, GRIN1, GRIN2A, GRIN2B, GSK3B, GTF2H3, GZMB, H2AX, H3-3A, H3-5, H3C10, H3C2, H3C8, HDAC1, HDAC10, HDAC11, HDAC2, HDAC3, HDAC4, HDAC5, HDAC6, HELLS, HES1, HES5, HGF, HHEX, HHIP, HMGA1, HMGA2, HNF1A, HOXA10, HOXA11, HOXA9, HPGD, HRAS, HSP90B1, HSPA1A, HSPA2, HSPA6, HSPB1, IBSP, ID1, ID2, ID4, IDH1, IDH2, IFNA17, IFNA2, IFNA7, IFNG, IGF1, IGF1R, IGFBP3, IKBKB, IKBKG, IL10, IL11, IL11RA, IL12A, IL12B, IL12RB2, IL13, IL13RA2, IL15, IL19, IL1A, IL1B, IL1R1, IL1R2, IL1RAP, IL20RA, IL20RB, IL22RA1, IL22RA2, IL23A, IL23R, IL24, IL2RA, IL2RB, IL3, IL3RA, IL5RA, IL6, IL6R, IL7, IL7R, INHBA, INHBB, IRAK2, IRAK3, IRS1, ITGA2, ITGA3, ITGA6, ITGA7, ITGA8, ITGA9, ITGB3, ITGB4, ITGB6, ITGB7, ITGB8, JAG1, JAG2, JAK1, JAK2, JAK3, JUN, KAT2B, KDM5C, KDM6A, KIT, KITLG, KLF4, KMT2C, KMT2D, KRAS, LAMA1, LAMA3, LAMA5, LAMB3, LAMB4, LAMC2, LAMC3, LAT, LEF1, LEFTY1, LEFTY2, LEP, LEPR, LFNG, LIF, LIFR, LIG4, LRP2, LTBP1, MAD2L2, MAML2, MAP2K1, MAP2K2, MAP2K4, MAP2K6, MAP3K1, MAP3K12, MAP3K13, MAP3K14, MAP3K20, MAP3K5, MAP3K8, MAPK1, MAPK10, MAPK12, MAPK3, MAPK8, MAPK8IP1, MAPK8IP2, MAPK9, MAPT, MCM2, MCM4, MCM5, MCM7, MDC1, MDM2, MECOM, MED12, MEN1, MET, MFNG, MGMT, MLF1, MLH1, MLLT3, MMP3, MMP7, MMP9, MNAT1, MPL, MPO, MRM2, MRPS5, MSH2, MSH6, MTMR14, MTOR, MUTYH, MYB, MYC, MYCN, MYD88, NASP, NBN, NCOR1, NF1, NF2, NFATC1, NFE2L2, NFKB1, NFKBIA, NFKBIZ, NGF, NGFR, NKD1, NODAL, NOG, NOL7, NOS3, NOTCH1, NOTCH2, NOTCH3, NPM1, NPM2, NR4A1, NR4A3, NRAS, NSD1, NSD2, NSD3, NTF3, NTHL1, NTRK1, NTRK2, NUBP1, NUMBL, NUPR1, OSM, PAK3, PAK5, PAX3, PAX5, PAX8, PBRM1, PBX1, PBX3, PCK1, PCNA, PDGFA, PDGFB, PDGFC, PDGFD, PDGFRA, PDGFRB, PGF, PHF6, PIAS1, PIK3CA, PIK3CB, PIK3CD, PIK3CG, PIK3R1, PIK3R2, PIK3R3, PIK3R4, PIK3R5, PIM1, PITX2, PKMYT1, PLA1A, PLA2G10, PLA2G2A, PLA2G3, PLA2G4A, PLA2G4C, PLA2G4E, PLA2G4F, PLA2G5, PLAT, PLAU, PLCB1, PLCB4, PLCE1, PLCG2, PLD1, PML, POLB, POLD1, POLD4, POLE2, POLR2D, POLR2H, POLR2J, PPARG, PPARGC1A, PPP2CB, PPP2R1A, PPP2R2B, PPP2R2C, PPP3CA, PPP3CB, PPP3CC, PPP3R1, PPP3R2, PRDM1, PRKAA2, PRKACA, PRKACB, PRKACG, PRKAR1B, PRKAR2A, PRKAR2B, PRKCA, PRKCB, PRKCG, PRKDC, PRKX, PRL, PRLR, PRMT8, PROM1, PRPF38A, PTCH1, PTCRA, PTEN, PTPN11, PTPN5, PTPRR, PTTG2, RAC1, RAC2, RAC3, RAD21, RAD50, RAD51, RAD52, RAF1, RASA4, RASAL1, RASGRF1, RASGRF2, RASGRP1, RASGRP2, RB1, RBM45, RBX1, RELA, RELN, RET, RFC3, RFC4, RHOA, RIN1, RNF43, RPA3, RPS27A, RPS6KA5, RPS6KA6, RRAS2, RUNX1, RUNX1T1, RXRG, SAP130, SETBP1, SETD2, SF3A3, SF3B1, SFN, SFRP1, SFRP2, SFRP4, SGK2, SHC1, SHC2, SHC3, SHC4, SIN3A, SIRT4, SIX1, SKP1, SKP2, SLC4A1AP, SMAD2, SMAD3, SMAD4, SMAD9, SMARCA4, SMARCB1, SMC1A, SMC1B, SMC3, SMO, SOCS1, SOCS2, SOCS3, SOS1, SOS2, SOST, SOX17, SOX9, SP1, SPOP, SPP1, SPRY1, SPRY2, SPRY4, SRSF2, SSX1, STAG2, STAT1, STAT3, STAT4, STK11, STMN1, SUV39H2, SYK, TBL1XR1, TCF3, TCF7L1, TCL1B, TET2, TFDP1, TGFB1, TGFB2, TGFB3, TGFBR2, THBS1, THBS4, THEM4, TIAM1, TLK2, TLR2, TLR4, TLX1, TMPRSS2, TMUB2, TNC, TNF, TNFAIP3, TNFRSF10A, TNFRSF10B, TNFRSF10C, TNFRSF10D, TNFSF10, TNN, TNR, TP53, TPO, TRAF7, TRIM39, TSC1, TSHR, TSLP, TSPAN7, TTC31, TTK, U2AF1, UBB, UBE2T, USP39, UTY, VEGFA, VEGFC, VEGFD, VHL, VPS33B, WEE1, WIF1, WNT10A, WNT10B, WNT11, WNT16, WNT2, WNT2B, WNT3, WNT4, WNT5A, WNT5B, WNT6, WNT7A, WNT7B, WT1, XPA, XRCC4, ZBTB16, ZBTB32, ZC3H14, ZIC2, ZKSCAN5, ZNF143, ZNF346, ZNF384
Column: NIHMS1667693-supplement-5.xlsx-Gene_and_Probe_Details-Unnamed_0; NIHMS1667693-supplement-5.xlsx-Gene_to_Pathway_Mapping-nCounter_Pan-Cancer_Pathways_Panel_-_Gene_to_Pathway_Summary; NIHMS1667693-supplement-8.xlsx-PSPH_shRNA_1_2_vs_NS_raw_data-Probe_Name; NIHMS1667693-supplement-8.xlsx-normalized_data-Probe_Name; NIHMS1667693-supplement-8.xlsx-fold_change-Probe_Name; and 2 more
Caption: of over 700 genes, spread across 13 canonical cancer hallmark pathways (Fig. 6a and **Table S4**)

Paper: PMC8026604
